Paper: PMC8457043
Source: Rummagene, which extracts columns of genes from supplementary tables. Genes are given as human symbols even where the study used another organism, and not in the table's order.

Column: v1.xml-Table_2-GENE
Genes (6): MMRN1, SNCA, GBA1, TMEM175, MAPT, LRRK2
